Paper: PMC3292555
Gene lists read by software from the paper's tables and supplementary files (Rummagene). Names were converted to human gene symbols, whatever the organism studied; row order is not kept.

Column: pone.0032281.s001.xlsx-Sheet1-Candidate_Gene
Caption: complete list of SNPs and overlapping chromatin states is available in supplementary material online (**Table S1**)  List of MS associated SNPs and SNPs in perfect LD (r2 = 1) with overlapping chromatin states.(XLSX)  Click here for additional data file
Genes (44): ARL6IP4, BACH2, BATF, CBLB, CD40, CD58, CD6, CD86, CXCR4, CXCR5, CYP24A1, CYP27B1, EOMES, EVI5, HHEX, IL12A, IL12B, IL22RA2, IL2RA, IL7, IL7R, IRF8, MALT1, MAPK1, MERTK, MYC, NFKB1, PLEK, PTGER4, RGS1, RPS6KB1, SCO2, SOX8, SP140, STAT3, TAGAP, THEMIS, TNFRSF1A, TNFRSF6B, TNFSF14, VCAM1, ZFP36L1, ZMIZ1, ZNF746
